Gene lists read by software from the paper's tables and supplementary files (Rummagene). Names were converted to human gene symbols, whatever the organism studied; row order is not kept.

Genes (72): ACTC1 ACTG1 ACTL6A ACTRT2 ATF4 BAK1 BCL2L1 BCL2L14 BCLAF1 BNIP1 CARD6 CASP1 CASP3 CASP7 CD4 CD69 CIITA CLEC2L CLEC5A EIF2A FAF1 FAIM2 FKBP3 FKBP4 H2AC16 H2BC12 H2BC26 H4C11 HDAC10 HDAC2 HDAC3 HDAC6 HDAC9 HLA-A HLA-DMB HLA-DOA HLA-DOB HLA-DQA1 HSPA8 ICAM1 IFI30 IFI6 IFNA6 IFNAR2 IFNGR2 IK IL12A IL12B IRF1 IRF2 IRF3 IRF5 IRF9 MICB MYO1D MYO5A PPIA PPIF PPIG PPIH PPIL1 PPIL2 PSMB8 RIGI STAT1 STAT3 STAT5B STAT6 TAP1 TAP2 TLR8 XBP1
Column: 1471-2164-9-123.nxml--Gene_symbol
Caption: software or manually, one of each primer couple located on the exon-exon boundary (Table **7**)  Sequence of primers for qRT-PCRRPL32SLAIaTAP1TAP2PSMB9PSMB8PPIATNF

Genes (6): PPIA PSMB8 PSMB9 TAP1 TAP2 TNF
Column: 1471-2164-9-123.nxml--Unnamed_0
Caption: software or manually, one of each primer couple located on the exon-exon boundary (Table **7**)  Sequence of primers for qRT-PCRRPL32SLAIaTAP1TAP2PSMB9PSMB8PPIATNF

Genes (7): PPIA PSMB8 PSMB9 RPL32 TAP1 TAP2 TNF
Column: 1471-2164-9-123.nxml--Target
Caption: software or manually, one of each primer couple located on the exon-exon boundary (Table **7**)  Sequence of primers for qRT-PCRRPL32SLAIaTAP1TAP2PSMB9PSMB8PPIATNF

Paper: PMC2335119
